Source: Rummagene, which extracts columns of genes from supplementary tables. Genes are given as human symbols even where the study used another organism, and not in the table's order.

Genes (1459): A2M, ABCA12, ABCA4, ABCA5, ABCA8, ABCB9, ABCC11, ABCG2, ABHD3, ABTB1, ACOT11, ACOX2, ACP3, ACRBP, ACSL5, ACSM3, ACSS1, ACTA2, ACVR1C, ADAM11, ADAM23, ADAMTS3, ADAMTS4, ADAMTS7, ADAMTS8, ADAMTSL4, ADCY5, ADD2, ADD3, ADGRA2, ADGRL2, ADORA1, ADPRH, ADRA1B, ADRB2, AFF1, AGTPBP1, AHNAK, AIFM3, AJUBA, AK7, AKAP12, AKNA, AKR1C2, AKTIP, ALCAM, ALDOC, ALPG, ALPI, ALS2CL, ALX4, AMMECR1L, AMOT, ANGPT1, ANGPTL4, ANK3, ANKDD1A, ANKFN1, ANKRD1, ANKRD31, ANKRD63, ANO2, ANO9, ANTXR2, ANXA6, ANXA8, ANXA9, AP3B2, APBB1, APOBEC3B, APOBR, APOL1, APOL3, AQP1, ARC, ARG2, ARHGAP24, ARHGAP29, ARHGAP33, ARHGAP9, ARHGEF25, ARHGEF26, ARID3A, ARL10, ARMH1, ARRB1, ARRDC3, ARRDC4, ART5, ASAP3, ASB18, ASB5, ASB9, ASIC1, ATF3, ATF5, ATG2A, ATP1B2, ATP2A3, ATP2B4, ATP6V0A4, ATP6V1C2, ATP8A1, ATP8B3, ATRNL1, B3GALT4, B3GALT9, B3GNT3, B3GNT5, B4GALNT4, BAHD1, BAIAP3, BCAM, BCAR3, BCAT1, BCKDHB, BCL6B, BCO2, BDKRB1, BDKRB2, BDNF, BEGAIN, BEND6, BGN, BIRC7, BLACAT1, BLK, BMP4, BNC2, BORCS7, BSN, BSPRY, BTBD19, BTBD8, BTC, BTN2A2, BTN3A1, BTN3A2, BTN3A3, C11orf86, C14orf132, C15orf62, C17orf100, C1QL1, C1QL4, C1QTNF1, C1QTNF6, C1orf115, C2CD4D, C3, C3orf80, C4orf54, C5AR1, C6orf132, C8orf74, CA12, CA14, CA5B, CA7, CA9, CABP4, CACNA1D, CACNA1G, CACNA2D1, CACNB2, CACNB3, CADM1, CALCR, CALHM3, CAMK2G, CAMK2N2, CAMK4, CAMLG, CARD10, CARD14, CARD6, CASKIN1, CAVIN1, CAVIN2, CBFA2T3, CBX4, CCDC121, CCDC171, CCDC177, CCDC33, CCDC54, CCDC80, CCDC81, CCL2, CCL21, CCL26, CCN2, CCN5, CCND1, CCNG2, CCNI2, CCT6B, CD19, CD70, CD9, CDC42BPG, CDC42EP1, CDH1, CDH2, CDH5, CDK18, CDK6, CDKN2B, CDKN2C, CDKN2D, CEBPA, CEBPG, CECR2, CELSR2, CES3, CETP, CFAP54, CFAP92, CFH, CFI, CGN, CGNL1, CHAD, CHD5, CHP1, CHP2, CHRD, CHRFAM7A, CHRNA7, CHRNA9, CHRNB4, CHRND, CHST13, CHST6, CHSY3, CIB2, CIMAP1C, CIROZ, CKMT1A, CKMT1B, CLCF1, CLCN4, CLCNKB, CLDN1, CLDN3, CLDN4, CLDN7, CLEC2D, CLGN, CLIC2, CLIP2, CLPSL2, CLTCL1, CMKLR2, CNFN, CNGB1, CNTFR, CNTN2, COL13A1, COL14A1, COL1A1, COL25A1, COL3A1, COL4A3, COL4A4, COL4A6, COL5A3, COL6A1, COL6A2, COL8A1, COL8A2, COL9A2, COLEC10, COLGALT2, COQ10A, CORO6, CP, CPA4, CPA5, CPE, CPEB2, CPLX1, CPLX2, CPT1C, CRABP2, CRACDL, CRB2, CREB3L1, CREB3L3, CREB5, CREG2, CRHR2, CRIP1, CRYZ, CSDC2, CSF2RA, CSGALNACT2, CSPG4, CSPG5, CSRNP2, CSTA, CTF1, CTSF, CTSH, CTSS, CTSV, CTTNBP2, CTXN1, CXCL2, CXCR4, CXXC4, CYFIP2, CYP17A1, CYP1B1, CYP27C1, CYS1, DAND5, DAPK2, DBH, DBNDD1, DCLK2, DDIT3, DENND1C, DENND2C, DENND2D, DENND4A, DES, DGKH, DHRS1, DHRS2, DISC1, DISP3, DIXDC1, DKK1, DKK3, DKKL1, DLG4, DLX1, DMBX1, DMC1, DMGDH, DNAAF3, DNAJC10, DNAJC12, DNAJC22, DNASE1L1, DNM1, DNM3, DNMBP, DNMT3B, DOC2A, DOCK8, DOK7, DRC10, DRC11, DRP2, DUSP6, DUSP9, DYNLL2, DYRK4, ECM2, EDA, EDA2R, EDN1, EDNRA, EEIG2, EFCC1, EFHD2, EFNA3, EFR3B, EGLN3, EHBP1L1, EIF1B, EIF4B, EIF4EBP1, ELFN1, ELFN2, ELMO1, ELMOD1, ELOVL2, ELOVL4, EML3, EMP2, ENC1, ENO2, ENO3, ENTPD8, EOMES, EPB41L5, EPCAM, EPHB3, EPN3, ERAP2, ERBB3, ERICH2, ERN1, ERVFRD-1, ESR1, ETNK2, ETNPPL, EVA1B, EVL, EVPLL, EXTL1, F11R, F2RL1, F2RL2, F3, F7, FA2H, FABP3, FABP6, FAIM2, FAM107A, FAM110D, FAM111B, FAM131C, FAM13C, FAM167A, FAM167B, FAM171A2, FAM246C, FAM24B, FAM43A, FAM81A, FAM89A, FBN2, FBN3, FBXO2, FBXO27, FBXO47, FBXO6, FBXO9, FCGR2A, FCGRT, FGA, FGB, FGD3, FGF13, FGF19, FGF2, FGFBP1, FGFBP3, FGFR2, FGFR4, FGG, FGL1, FHAD1, FHL1, FILIP1L, FKBP1B, FLRT1, FLRT2, FLVCR2, FMN1, FN3K, FOLR1, FOS, FOXB1, FOXC1, FOXN4, FRAS1, FRK, FRMD3, FSCN1, FST, FUCA1, FUT2, FZD4, GABRD, GADD45A, GAGE12H, GALK1, GALNT1, GALNT2, GALNT5, GARIN1A, GBP1, GBP2, GCC1, GCGR, GCK, GCNT2, GDF15, GDPD5, GEM, GFPT1, GIPC3, GIPR, GJB2, GJB3, GLI1, GLP2R, GLUL, GM2A, GMPR, GNAO1, GNG7, GOLGA6L7, GOLGA8H, GOLGA8K, GOLGA8N, GOLGA8O, GOLGA8Q, GOLGA8R, GOLGA8S, GPER1, GPM6B, GPNMB, GPR137B, GPR137C, GPR155, GPR158, GPR162, GPR173, GPR176, GPR22, GPR34, GPR37L1, GPRC5B, GPS2, GPT2, GRAMD2B, GRB10, GRB7, GRIK2, GRIK4, GRIN1, GRIN2C, GRIP2, GRK5, GRM1, GSDMB, GSDME, GSN, GSTA4, GSTM4, GTF2H2C, GTPBP10, GXYLT2, H1-6, H2BC1, H2BC6, HAPLN2, HAPLN3, HCN4, HDAC9, HEMK2, HEY1, HEYL, HGF, HHIP, HIC1, HIPK2, HIVEP3, HLA-DMA, HMCN1, HMCN2, HMG20B, HMGA2, HMSD, HNF4G, HOXB13, HOXB8, HOXD10, HPD, HPDL, HPN, HSD11B1L, HSD17B13, HSD17B14, HSD17B7, HSD3B7, HSH2D, HSPA13, HSPA1A, HSPA1B, HSPA1L, HSPA2, HSPA9, HSPB1, HSPB3, HUWE1, HYAL1, HYOU1, ICA1L, ID3, IDH1, IDH2, IFI44, IFI6, IFIT1, IFNK, IFNLR1, IFRD1, IGFBP4, IGFBP6, IGSF10, IGSF9, IL17RD, IL17RE, IL17REL, IL1B, IL22RA1, IL2RB, IL32, IL6, IL7, IMP3, INHA, INHBB, INMT, INPP5J, INSL3, INSL4, IQGAP2, IRS2, ISLR, ISM1, ITGA2B, ITGB4, ITGBL1, ITPKA, JAG1, JAK2, JCAD, JPH2, JUN, JUP, KBTBD8, KCNAB3, KCNC1, KCNF1, KCNH3, KCNIP3, KCNJ2, KCNK2, KCNMB4, KCNN4, KCNQ1, KCNU1, KCTD15, KDELR3, KDM7A, KIAA1217, KIF17, KIF26B, KIF3C, KLC3, KLF15, KLF17, KLF2, KLF4, KLF7, KLHDC7B, KLHL13, KLHL24, KLHL3, KLHL30, KLLN, KLRC2, KLRC3, KLRC4, KLRK1, KREMEN1, KRT12, KRT15, KRT18, KRT8, LAMA1, LAMA3, LAMB3, LAMP3, LARGE2, LASP1NB, LCN10, LCN2, LCP1, LDHAL6B, LDHD, LEF1, LEMD1, LGALS9, LGI3, LGSN, LHFPL6, LHX1, LIMA1, LIPG, LIPH, LLGL2, LMO1, LMO2, LMO7, LMTK1, LMTK3, LOC124900467, LOC124904411, LOC124904542, LOXL2, LPCAT4, LPIN2, LRATD2, LRG1, LRP1, LRP1B, LRP2, LRRC20, LRRC26, LRRC32, LRRC45, LRRC73, LTBP1, LTBP2, LURAP1L, LXN, LYPD6, LYRM9, MAB21L3, MAFA, MAFB, MAGEA1, MAGEA12, MAGEA8, MAGEB2, MAGEB6, MAGED1, MAMDC2, MAML2, MAN1C1, MAP1A, MAP1B, MAP1LC3C, MAP2K6, MAP3K8, MAPK13, MAPK4, MAPK8IP2, MARCHF10, MARCHF2, MARCHF3, MATK, MB21D2, MDK, MED10, MEOX1, MESP2, MFAP3L, MFGE8, MFNG, MFSD2A, MGAT5B, MIA2, MISP3, MITF, MMP11, MMP15, MMRN2, MOB3B, MOGAT3, MORN4, MOV10L1, MPP1, MPP2, MPP7, MPZL2, MRAP2, MRC2, MROH6, MST1R, MT1E, MT1F, MT2A, MTMR11, MUC16, MUC4, MUC5AC, MUC5B, MVD, MXD1, MXD3, MXD4, MYBPC2, MYH14, MYL9, MYLK, MYLK3, MYO15A, MYO18A, MYO1F, MYO7A, MYOCD, MYOM1, MYORG, MYPN, MYRF, MYT1, MYT1L, N4BP2, NACAD, NBPF1, NCAN, NCCRP1, NCKAP5, NCR3LG1, NCS1, NDRG1, NEIL1, NELL2, NEO1, NES, NEURL4, NEUROG2, NFAM1, NFASC, NFATC4, NFIL3, NGEF, NGFR, NHLRC4, NHSL1, NIBAN1, NID2, NIPAL1, NIPSNAP1, NKAIN1, NKD1, NKX2-3, NKX3-1, NLK, NLRP1, NMU, NNMT, NOD2, NOG, NOP58, NOTUM, NOXA1, NPC2, NPHS1, NPIPB15, NPR3, NPTX1, NR1I3, NREP, NRGN, NRL, NRP2, NRXN3, NT5C1A, NTN5, NTNG2, NTSR1, NUDT17, NUDT7, NYAP1, OAZ2, OCEL1, OCLN, ODAD2, ODAD3, ODC1, OGDHL, OGN, OLAH, OLFM1, OLFML1, OLFML2A, OMD, ONECUT1, ONECUT2, OPRL1, OR2B2, OR51B5, ORAI3, OSBPL6, OSGIN1, OTOF, OTOG, OTOGL, OTUD7A, OTULINL, P2RX1, P2RY6, P3H2, P4HA3, PABIR3, PACSIN1, PADI1, PADI3, PALM, PALMD, PAM, PAPLN, PAPPA, PAQR8, PARP8, PATL2, PAX8, PBX1, PBX4, PBXIP1, PC, PCDH1, PCDH10, PCDH7, PCDHB15, PCDHGA1, PCDHGC3, PCED1B, PCK1, PCLO, PCSK1, PDE11A, PDE2A, PDE7B, PDE9A, PDGFD, PDK4, PDLIM1, PDLIM2, PDZD7, PFKFB4, PGGHG, PGM2L1, PHLDB1, PHTF1, PHYHIP, PIDD1, PIEZO1, PIEZO2, PIF1, PIGZ, PIK3AP1, PIK3CD, PIK3IP1, PIK3R1, PIK3R5, PILRA, PIP5K1B, PIP5KL1, PITPNM2, PITX2, PKD1L2, PKDCC, PKM, PKN3, PLA2G3, PLA2G4A, PLA2R1, PLAG1, PLAT, PLAU, PLCB4, PLCG2, PLCL1, PLCL2, PLD1, PLEKHB1, PLEKHF1, PLEKHG5, PLEKHO1, PLEKHS1, PLIN3, PLK3, PLN, PLPP7, PLRG1, PLXDC1, PLXNA2, PMEL, PNMT, POLN, POPDC2, POTEF, POU2AF2, POU5F2, PPARA, PPFIA4, PPFIBP2, PPP1R13L, PPP1R15A, PPP1R3G, PRAME, PREX1, PRICKLE2, PRKCB, PRKCE, PRKCG, PRKCQ, PRKG1, PRKG2, PROCR, PROS1, PROSER1, PRPH, PRSS23, PRSS37, PRSS56, PRSS8, PRTN3, PRXL2A, PSAT1, PSD4, PSMD3, PSPH, PSTPIP2, PTEN, PTGDS, PTGER1, PTGER4, PTH1R, PTK7, PTPRE, PTPRH, PTPRQ, PYCR1, PYGM, PYROXD1, PZP, QARS1, QPRT, RAB11FIP4, RAB3A, RAB3B, RAB40B, RAB4A, RAB7B, RABEPK, RAD51C, RAD9B, RAET1E, RAET1G, RAP1GAP, RAPGEF3, RAPGEFL1, RARB, RASAL1, RASD1, RASD2, RASGRP2, RASGRP3, RASL11A, RASSF2, RASSF4, RASSF5, RBKS, RBM24, RBM39, RBP4, RBP7, RCAN3, RCN3, RD3, REEP2, REEP6, REPS2, RFLNB, RGCC, RGMA, RGS16, RGS5, RGS9, RGS9BP, RHBDF1, RHBDL2, RHBDL3, RHOV, RIBC2, RILP, RIMBP3, RIMS1, RIN1, RINL, RIPK4, RNASEH2B, RNF144B, RNF150, RNF157, RNF182, RNF223, RNF224, RNF41, RNLS, RP9, RPF2, RPL22L1, RPP40, RRAD, RRAS, RTN2, RUNDC3B, RYR2, S100A14, S100A16, S100A3, S100A4, S100P, S1PR1, S1PR4, S1PR5, SALL4, SAMD11, SAMD12, SAMD5, SARDH, SATB2, SBK2, SCARF1, SCD5, SCG5, SCIN, SCN1B, SCN2A, SCN3B, SCN4A, SCN8A, SCNN1A, SDSL, SEC11C, SEC61A1, SEL1L, SELENOP, SEMA3A, SEMA3C, SEMA3D, SEMA3G, SEMA4B, SEMA5B, SEMA6B, SEMA6D, SEMA7A, SEPTIN3, SERPINB5, SERPINE1, SERPINF1, SERPINF2, SERPING1, SESN2, SFMBT2, SFXN3, SGK1, SGTB, SH2D5, SH2D7, SH3RF2, SH3TC2, SHD, SHF, SHROOM2, SIGLEC1, SIPA1L2, SLC10A4, SLC16A2, SLC16A5, SLC16A7, SLC1A2, SLC1A4, SLC22A15, SLC22A2, SLC23A1, SLC23A3, SLC25A21, SLC25A27, SLC25A35, SLC25A4, SLC25A42, SLC27A1, SLC28A3, SLC2A12, SLC2A4, SLC2A5, SLC30A3, SLC31A1, SLC35F3, SLC35G2, SLC38A5, SLC3A2, SLC43A2, SLC44A3, SLC45A1, SLC48A1, SLC4A3, SLC52A3, SLC5A10, SLC5A2, SLC5A5, SLC6A16, SLC6A6, SLC7A2, SLC7A8, SLC8A3, SLC9A9, SLCO3A1, SLCO5A1, SLFN5, SLIT1, SMAD3, SMARCA1, SMG5, SMIM1, SMIM10L2B, SMIM13, SMOX, SNAI1, SNCA, SNCG, SNRPA1, SNTB1, SOCS1, SOCS2, SORBS1, SORBS2, SORL1, SOX9, SP6, SPACA6, SPARC, SPARCL1, SPATA2L, SPATA31F3, SPATA4, SPCS3, SPDEF, SPDYC, SPDYE12, SPEG, SPIN2A, SPINK4, SPINT1, SPINT2, SPMIP8, SPOCD1, SPON2, SPRY1, SPRY3, SPSB4, SPTB, SPTBN4, SPX, SRGAP3, SRPX2, SRRM3, SSBP2, ST14, ST3GAL5, ST6GALNAC1, STAB1, STAC2, STAG3, STARD10, STARD5, STARD8, STARD9, STAT5A, STAT5B, STC2, STEAP1, STEAP4, STMN1, STON1, STOX1, STRIP2, STXBP5L, STYK1, STYXL2, SUGCT, SULF1, SULF2, SULT1A1, SULT1A2, SUSD2, SUSD5, SYCE1L, SYN2, SYNC, SYNGAP1, SYNGR1, SYNGR3, SYNPO, SYNPO2, SYPL2, SYT12, SYT13, SYTL4, SYTL5, TACR1, TAF1A, TAOK2, TAS2R13, TAS2R4, TAS2R5, TBC1D8B, TBCD, TBXA2R, TBXAS1, TCEA1, TCEA3, TCF7L1, TCIM, TCIRG1, TCTN2, TENM2, TENT5C, TES, TESK1, TESK2, TESMIN, TEX19, TFPI, TGFB2, TGFBI, TGFBR3, TGM2, THBS1, TIGAR, TIMP4, TINCR, TIPE1, TJP3, TKTL1, TLCD3B, TLE2, TLL2, TLR5, TMC6, TMCC2, TMCC3, TMEM102, TMEM107, TMEM120A, TMEM121B, TMEM140, TMEM154, TMEM198, TMEM25, TMEM255B, TMEM266, TMEM268, TMEM270, TMEM40, TMEM45B, TMEM53, TMEM59L, TMEM61, TMEM79, TMEM92, TMT1A, TMT1B, TMTC2, TNFRSF18, TNFRSF1B, TNFRSF9, TNFSF10, TNFSF4, TNFSF9, TNS1, TNS4, TOGARAM2, TP53TG5, TPRG1, TRERF1, TRIB3, TRIM15, TRIM31, TRIM36, TRIM54, TRIM6, TRIM62, TRPM2, TRPM3, TRPS1, TSHZ2, TSPAN1, TSPAN13, TSPAN15, TSPAN18, TSSK6, TTC16, TTYH1, TUB, TUBB4A, TUBE1, TUSC3, TXNL4B, U2AF1L4, UBA7, UFM1, UGT3A1, UNC13A, UNC5A, UNC5B, UNC5C, UPP1, USH1C, USP2, USP27X, USP43, VAV3, VEGFA, VEGFC, VGF, VSIG2, VWA7, VWF, WARS1, WIPF1, WNK4, WNT10B, WNT6, WT1, WWC3, XG, YBX2, YPEL1, YPEL2, YPEL3, YRDC, YY2, ZBTB21, ZBTB46, ZC3H12D, ZC3H8, ZCWPW1, ZDHHC21, ZFYVE19, ZG16, ZMYND10, ZMYND15, ZNF10, ZNF114, ZNF25, ZNF331, ZNF341, ZNF365, ZNF37A, ZNF391, ZNF44, ZNF441, ZNF443, ZNF488, ZNF503, ZNF506, ZNF525, ZNF585A, ZNF608, ZNF621, ZNF674, ZNF699, ZNF700, ZNF717, ZNF749, ZNF772, ZNF774, ZNF776, ZNF792, ZNF799, ZNG1F, ZSCAN2
Column: JCB_202101021_TableS2.xlsx-N15_VS_WT-ENSEMBL
Caption: important for metabolic adaptation to mitochondrial dysfunction (Fig. 4 E, Fig. S1 C, and **Table S2**)  is a differential genes list in NEURL4 WT and KO cells  Click here for additional data file

Genes (1558): A2M, A4GALT, AAK1, ABCA12, ABCA5, ABCA8, ABCB9, ABCG2, ABHD3, ABTB1, ACADS, ACOT11, ACOX2, ACP3, ACRBP, ACSL5, ACSM3, ACVR1C, ADAM11, ADAM21, ADAM23, ADAMTS3, ADAMTS4, ADAMTS7, ADAMTS8, ADAMTSL4, ADCY5, ADD2, ADD3, ADGRA2, ADGRG5, ADGRG6, ADM2, ADORA1, ADPRH, ADRA1B, ADRB2, ADRM1, AFF1, AGTPBP1, AHDC1, AHNAK, AHNAK2, AIFM3, AJUBA, AK7, AKAP12, AKNA, AKR1C2, AKTIP, ALCAM, ALDOC, ALKBH8, ALPG, ALPI, ALS2CL, ALX4, AMHR2, AMMECR1L, AMOT, ANGPT1, ANGPTL4, ANK3, ANKDD1A, ANKFN1, ANKRD1, ANO2, ANO9, ANTXR2, ANXA6, ANXA9, AP1AR, AP3B2, APBB1, APOBEC3B, APOBR, APOL1, APOL3, AQP1, ARC, ARG2, ARHGAP20, ARHGAP24, ARHGAP29, ARHGAP9, ARHGEF2, ARHGEF25, ARHGEF26, ARID3A, ARL2BP, ARMH1, ARRB1, ARRDC3, ARRDC4, ART5, ASAP3, ASB18, ASB5, ASB9, ASIC1, ASPNAT, ATF3, ATF5, ATG2A, ATP1B2, ATP2A3, ATP2B4, ATP6V0A4, ATP6V1C2, ATP8A1, ATP8B3, ATRNL1, B3GALT4, B3GNT3, B3GNT4, B3GNT5, B4GALNT4, BACH2, BAIAP3, BCAM, BCAR3, BCAS4, BCAT1, BCKDHB, BCL6B, BDKRB1, BDKRB2, BDNF, BEGAIN, BEND6, BGN, BIRC7, BLACAT1, BLK, BMAL1, BMP4, BMP5, BNC2, BOD1, BOK, BORCS7, BSN, BSPRY, BTBD19, BTBD8, BTC, BTN2A2, BTN3A1, BTN3A2, BTN3A3, C11orf86, C14orf132, C15orf62, C1QL1, C1QL4, C1QTNF1, C1QTNF2, C1QTNF6, C1orf115, C2, C2CD4D, C2orf72, C3, C3orf22, C3orf80, C4orf36, C4orf54, C5AR1, C6orf132, C8orf74, CA12, CA14, CA5B, CA9, CABP4, CACNA1B, CACNA1D, CACNA1G, CACNA2D1, CACNA2D2, CACNB2, CACNB3, CACNG6, CADM1, CALHM3, CAMK2G, CAMK2N2, CAMK4, CAMLG, CAPG, CAPS2, CARD10, CARD14, CARD6, CASKIN1, CAT, CAVIN1, CAVIN2, CBFA2T3, CBLB, CBX4, CCDC121, CCDC171, CCDC177, CCDC28B, CCDC33, CCDC54, CCDC80, CCDC81, CCL2, CCL21, CCL26, CCN2, CCN5, CCND1, CCNG2, CCNI2, CCT6B, CD19, CD22, CD37, CD70, CD79B, CD9, CDC42BPG, CDC42EP1, CDH1, CDH2, CDH4, CDH5, CDK18, CDK6, CDKN2B, CDKN2C, CEBPA, CEBPG, CECR2, CELA2B, CELSR2, CES3, CETP, CFAP74, CFAP92, CFH, CFI, CGN, CGNL1, CHAC1, CHML, CHP1, CHP2, CHRD, CHRFAM7A, CHRM1, CHRM4, CHRNA3, CHRNA7, CHRNA9, CHRNB4, CHRND, CHST13, CHST6, CHSY3, CIB2, CIMAP1C, CIROZ, CKMT1A, CKMT1B, CLCF1, CLCN4, CLDN1, CLDN4, CLDN7, CLEC18B, CLEC2D, CLGN, CLIC2, CLIP2, CLPSL2, CLTCL1, CMKLR2, CNFN, CNGB1, CNTFR, CNTN2, COBL, COL11A2, COL13A1, COL14A1, COL1A1, COL25A1, COL3A1, COL4A3, COL4A4, COL4A6, COL5A2, COL5A3, COL6A1, COL6A2, COL8A1, COL8A2, COL9A2, COLEC10, COLGALT2, COPZ2, COQ10A, CORO6, COTL1, CP, CPA4, CPA5, CPEB2, CPLX1, CPLX2, CPT1C, CRABP2, CRACDL, CRB2, CRB3, CREB3L1, CREB3L3, CREB5, CREG2, CRHR2, CRIP1, CRYZ, CSF2RA, CSGALNACT2, CSPG4, CSPG5, CSRNP2, CSTA, CTF1, CTSF, CTSH, CTSS, CTSV, CTTNBP2, CTXN1, CXCL2, CXCR4, CXXC4, CYFIP2, CYP1B1, CYP27C1, CYP4V2, CYREN, CYS1, DAND5, DAPK2, DBNDD1, DCLK2, DDIT3, DDN, DEGS2, DENND1C, DENND2C, DENND2D, DENND4A, DES, DGKA, DGKH, DHRS1, DHRS2, DISC1, DISP3, DIXDC1, DKK1, DKK3, DLG4, DLL4, DLX1, DMBX1, DMC1, DMGDH, DNAAF3, DNAJC10, DNAJC12, DNAJC22, DNASE1L1, DNER, DNM1, DNM3, DNMBP, DNMT3B, DOC2A, DOK7, DPM2, DRC10, DRC11, DRP2, DTD1, DUSP12, DUSP6, DUSP9, DYNLL2, DYRK4, ECM2, EDA, EDA2R, EDN1, EDNRA, EEIG2, EFCC1, EFHD2, EFNA3, EFR3B, EGLN3, EHBP1L1, EIF1, EIF1B, EIF4B, EIF4EBP1, EIF5A2, ELFN1, ELFN2, ELL3, ELMO1, ELOVL2, ELOVL4, EMID1, EML3, EMP2, ENC1, ENO2, ENO3, ENOX1, ENTPD8, ENTREP1, EOMES, EPB41L5, EPCAM, EPHB3, EPN3, ERAP2, ERBB3, ERICH2, ERN1, ERVFRD-1, ETNK2, ETNPPL, EVA1B, EVL, EVPLL, EXD1, EXOSC8, EXTL1, F11R, F2RL1, F2RL2, F3, F7, FA2H, FABP3, FABP6, FAIM2, FAM107A, FAM110D, FAM111B, FAM131C, FAM13C, FAM149A, FAM167A, FAM167B, FAM171A2, FAM184A, FAM246C, FAM24B, FAM3B, FAM43A, FAM50B, FAM81A, FAM89A, FAXDC2, FBN2, FBN3, FBXL8, FBXO2, FBXO27, FBXO32, FBXO47, FBXO6, FBXO9, FCGR2A, FCGRT, FGA, FGB, FGD3, FGF13, FGF18, FGF19, FGF2, FGF21, FGFBP1, FGFBP3, FGFR2, FGFR4, FGG, FGL1, FHAD1, FHL1, FKBP1B, FLRT1, FLRT2, FLVCR2, FN3K, FOLR1, FOS, FOXB1, FOXC1, FOXD4, FRAS1, FRK, FRMD3, FRRS1, FSCN1, FST, FUCA1, FUT1, FZD4, GADD45A, GAGE12H, GALK1, GALNT1, GALNT2, GALNT5, GARIN1A, GATM, GBP2, GCC1, GCGR, GCK, GCNT2, GDF15, GDPD5, GEM, GFPT1, GHDC, GIPC3, GIPR, GJB2, GJB3, GLB1L, GLI1, GLP2R, GLUL, GM2A, GMPR, GNAO1, GNG7, GOLGA6L7, GOLGA8H, GOLGA8K, GOLGA8M, GOLGA8N, GOLGA8O, GOLGA8Q, GOLGA8R, GOLGA8S, GOT1, GPER1, GPM6B, GPNMB, GPR137B, GPR137C, GPR155, GPR158, GPR162, GPR173, GPR176, GPR179, GPR37L1, GPRASP2, GPRC5B, GPS2, GPT2, GRAMD2A, GRAMD2B, GRB10, GRB7, GRIK2, GRIN1, GRIN2C, GRIP2, GRK5, GRM1, GSDME, GSN, GSTA4, GSTM4, GTPBP10, GTPBP2, GUCY1A2, GXYLT2, H2BC1, H2BC6, HAPLN3, HCN4, HDAC9, HEATR9, HEMK2, HES1, HEY1, HEYL, HGF, HHIP, HIC1, HIPK2, HIVEP3, HLA-DMA, HMCN1, HMCN2, HMG20B, HMGA2, HMSD, HNF4G, HOXB13, HOXB8, HOXB9, HOXD10, HPD, HPDL, HPN, HSD11B1L, HSD17B13, HSD17B14, HSD17B7, HSD3B7, HSH2D, HSPA13, HSPA2, HSPA9, HSPB1, HSPB3, HUWE1, HYAL1, HYOU1, ICA1L, ID3, IDH1, IDH2, IFI6, IFIT1, IFNK, IFNLR1, IFRD1, IGFBP4, IGFBP6, IGFN1, IGSF10, IGSF6, IGSF9, IL17RD, IL17RE, IL17REL, IL1B, IL22RA1, IL2RB, IL32, IL6, IL7, IMP3, INHA, INHBB, INHBE, INMT, INPP5J, INSL3, INSL4, INTS6L, IQGAP2, IRS1, IRS2, ISLR, ISM1, ITGA2B, ITGB4, ITGBL1, ITM2C, ITPKA, JAG1, JAK2, JCAD, JPH2, JUN, JUP, KBTBD3, KBTBD8, KCNAB3, KCNC1, KCNE2, KCNF1, KCNH3, KCNIP3, KCNJ2, KCNMB4, KCNN4, KCNQ1, KCNU1, KCTD15, KDELR3, KIAA0319, KIAA1217, KIF17, KIF26B, KIF3C, KLC3, KLF15, KLF17, KLF2, KLF4, KLF7, KLHDC7A, KLHDC7B, KLHL13, KLHL24, KLHL30, KLHL38, KLHL41, KLK1, KLLN, KLRC2, KLRC3, KLRC4, KLRK1, KRABD4, KREMEN1, KRT12, KRT15, KRT18, KRT20, KRT8, LAMA1, LAMA3, LAMB3, LAMP3, LANCL2, LARGE2, LASP1NB, LCN10, LCN2, LCP1, LCT, LDHAL6B, LDHD, LEF1, LEMD1, LGALS9, LGI3, LGSN, LHFPL6, LHX1, LHX3, LIMA1, LINGO1, LIPG, LIPH, LLGL2, LMCD1, LMO1, LMO2, LMO7, LMTK1, LMTK3, LOC124900467, LOC124904411, LOC124904542, LOXL2, LPAR2, LPAR6, LPCAT4, LPIN2, LRATD2, LRG1, LRP1, LRP1B, LRP2, LRP4, LRRC20, LRRC3, LRRC32, LRRC45, LRRC49, LRRC4B, LRRC73, LTBP1, LTBP2, LURAP1L, LXN, LYPD3, LYPD6, LYRM9, MAFA, MAFB, MAFG, MAGEB2, MAGEB6, MAGED1, MAL2, MAMDC2, MAML2, MAMLD1, MAN1C1, MAP1A, MAP1B, MAP1LC3C, MAP2K6, MAP3K8, MAPK4, MAPK8IP2, MAPT, MARCHF10, MARCHF2, MARCHF3, MASP1, MATK, MB21D2, MDGA1, MDK, MED10, MEOX1, MESP2, MFAP3L, MFGE8, MFNG, MFSD2A, MGAT5B, MIA2, MISP3, MITF, MKX, MMP11, MMP15, MMRN2, MOB3B, MOGAT3, MORN4, MOV10L1, MPP1, MPP2, MPP7, MPZL2, MRAP2, MRC2, MROH6, MRPL1, MST1R, MT1E, MT1F, MTMR11, MUC16, MUC4, MUC5AC, MUC5B, MVD, MX1, MXD1, MXD3, MXD4, MXRA7, MYBPC2, MYH14, MYL9, MYLK, MYLK3, MYO15A, MYO18A, MYO1F, MYO7A, MYOCD, MYOM1, MYORG, MYPN, MYRF, MYT1, MYT1L, N4BP2, NACAD, NAGA, NBPF1, NCAN, NCCRP1, NCKAP5, NCR3LG1, NCS1, NDRG1, NDRG2, NEDD9, NEIL1, NELL2, NEO1, NES, NEU4, NEURL4, NFAM1, NFASC, NFATC4, NFIL3, NGEF, NGFR, NHLRC4, NHSL1, NIBAN1, NID2, NIPAL1, NIPSNAP1, NKD1, NKX2-1, NKX2-3, NKX3-1, NLK, NLRP1, NMU, NNMT, NOD2, NOG, NOP58, NOTUM, NOXA1, NPC2, NPR1, NPR3, NR1I3, NRGN, NRP1, NRP2, NRXN3, NT5C1A, NTF4, NTN5, NTNG2, NTSR1, NUDT17, NUDT7, NUPR1, NXPH3, NYAP1, OAZ2, OCEL1, OCLN, ODAD3, ODC1, OGDHL, OLAH, OLFM1, OLFML1, OLFML2A, ONECUT1, ONECUT2, OPRL1, OPRM1, OR51B5, ORAI3, OSBPL6, OSGEPL1, OSGIN1, OTOF, OTOG, OTOGL, OTULINL, P2RX1, P2RY6, P3H2, P4HA3, PABIR3, PABPC1L, PACSIN1, PADI1, PADI3, PALM, PALMD, PAM, PAMR1, PAPLN, PAPPA, PAQR8, PAQR9, PARP8, PATL2, PAX8, PBX1, PBX4, PBXIP1, PC, PCDH1, PCDH10, PCDHB15, PCDHGA1, PCDHGC3, PCED1B, PCK1, PCLO, PCSK1, PDE11A, PDE2A, PDE7B, PDE9A, PDGFD, PDK4, PDLIM1, PDLIM2, PDZD7, PEA15, PFKFB4, PHLDB1, PHYHIP, PI15, PIDD1, PIEZO1, PIEZO2, PIF1, PIGZ, PIK3AP1, PIK3CD, PIK3IP1, PIK3R1, PIK3R5, PILRA, PIP5K1B, PIP5KL1, PITPNM2, PITX2, PKD1, PKD1L2, PKDCC, PKIB, PKM, PKN3, PKP2, PLA2G3, PLA2G4A, PLA2R1, PLAAT4, PLAG1, PLAT, PLAU, PLCB4, PLCG2, PLCL1, PLCL2, PLD1, PLD2, PLEKHA6, PLEKHB1, PLEKHF1, PLEKHG5, PLEKHO1, PLEKHS1, PLIN3, PLK3, PLRG1, PLXDC1, PLXNA2, PMEL, PNMA6A, PNMT, POLN, POPDC2, POTEF, POU2AF2, POU3F2, POU5F2, PPARA, PPFIA4, PPFIBP2, PPM1J, PPM1N, PPP1R13L, PPP1R15A, PPP1R3G, PRAME, PREX1, PRICKLE2, PRKCB, PRKCE, PRKCG, PRKCH, PRKG1, PRKG2, PROCR, PROM1, PROS1, PROSER1, PRR4, PRRG4, PRSS23, PRSS56, PRSS8, PRTN3, PRXL2A, PSAT1, PSD4, PSPH, PSTK, PSTPIP2, PTEN, PTGDS, PTGER4, PTH1R, PTK7, PTPRE, PTPRH, PTPRJ, PTPRQ, PYCR1, PYGM, PYROXD1, PZP, QARS1, QPRT, RAB11FIP4, RAB3A, RAB3B, RAB40B, RAB4A, RAB7B, RABEPK, RAD51C, RAD9B, RAET1E, RAET1G, RAP1GAP, RAPGEF3, RAPGEF4, RAPGEFL1, RARB, RASA4, RASAL1, RASD2, RASGRP2, RASGRP3, RASL11A, RASSF2, RASSF4, RASSF5, RBM24, RBM39, RBMS3, RBP4, RBP7, RCAN3, RCN3, RD3, REEP2, REEP6, REPS2, RFLNB, RGCC, RGMA, RGS10, RGS16, RGS5, RGS9, RGS9BP, RHBDD1, RHBDF1, RHBDL2, RHBDL3, RHOV, RIBC2, RILP, RIMBP3, RIMS1, RIN1, RINL, RNASEH2B, RNF122, RNF144B, RNF150, RNF157, RNF182, RNF41, RNLS, RP1L1, RP9, RPF2, RPL22L1, RPP40, RRAD, RRAGD, RRAS, RTN2, RUNDC3B, RYR2, S100A14, S100A16, S100A3, S100A4, S100A5, S100P, S1PR4, S1PR5, SALL4, SAMD11, SAMD12, SAMD5, SARDH, SATB2, SBK2, SCARF1, SCD5, SCG5, SCIN, SCN1B, SCN2A, SCN3B, SCN4A, SCN8A, SCNN1A, SDSL, SEC11C, SEC61A1, SEL1L, SELENOP, SELPLG, SEMA3D, SEMA3G, SEMA4B, SEMA5B, SEMA6B, SEMA6D, SEMA7A, SEPTIN3, SEPTIN4, SERPINB5, SERPINE1, SERPINF1, SERPINF2, SERPING1, SESN2, SFMBT2, SFXN3, SGK1, SGTB, SH2D5, SH2D7, SH3RF2, SH3TC2, SHD, SHE, SHF, SHROOM2, SIDT1, SIGLEC1, SIK2, SIPA1L2, SIRT4, SLC10A4, SLC16A2, SLC16A5, SLC16A7, SLC1A2, SLC1A4, SLC22A15, SLC22A2, SLC23A1, SLC25A21, SLC25A27, SLC25A35, SLC25A4, SLC25A42, SLC27A1, SLC28A3, SLC29A4, SLC2A12, SLC2A4, SLC30A1, SLC30A3, SLC31A1, SLC35F3, SLC35G2, SLC38A5, SLC3A2, SLC43A2, SLC44A3, SLC45A1, SLC48A1, SLC4A3, SLC52A3, SLC5A10, SLC5A5, SLC6A14, SLC6A16, SLC6A6, SLC7A11, SLC7A2, SLC7A8, SLC8A3, SLC9A9, SLCO3A1, SLCO5A1, SLFN5, SLIT1, SLITRK5, SMAD3, SMARCA1, SMG5, SMIM1, SMIM13, SMKR1, SMOX, SNAI1, SNCA, SNCG, SNTB1, SOCS1, SOCS2, SORBS1, SORBS2, SORD, SORL1, SOX9, SPACA6, SPARC, SPATA2L, SPATA31F3, SPATA4, SPCS3, SPDEF, SPDYC, SPEG, SPIN2A, SPINK4, SPINT1, SPINT2, SPMIP8, SPOCD1, SPON2, SPRY1, SPRY3, SPSB4, SPTB, SPTBN4, SPX, SRGAP3, SRL, SRPX2, SRRM3, SSBP2, ST14, ST3GAL5, ST6GALNAC1, STAB1, STAC2, STAG3, STARD10, STARD5, STARD8, STARD9, STAT5A, STAT5B, STC2, STEAP1, STEAP4, STMN1, STON1, STOX1, STRIP2, STXBP5L, STYK1, STYXL2, SUGCT, SULF1, SULF2, SULT1A1, SUSD2, SUSD5, SYCE1L, SYN2, SYNC, SYNGAP1, SYNGR1, SYNPO, SYNPO2, SYPL2, SYT12, SYTL4, SYTL5, TACR1, TAF1A, TAOK2, TAS2R13, TAS2R3, TAS2R4, TBC1D8B, TBCD, TBXA2R, TBXAS1, TCEA1, TCEA3, TCF7L1, TCIM, TCIRG1, TCTN2, TECR, TENM2, TENT5C, TES, TESK1, TESK2, TESMIN, TEX19, TFPI, TGFB2, TGFBI, TGFBR3, TGM2, THAP10, THBS1, THSD1, THSD7B, TIGAR, TIMP4, TINCR, TIPE1, TKTL1, TLCD3B, TLE2, TLL2, TLR6, TMC6, TMCC2, TMCC3, TMEM102, TMEM107, TMEM120A, TMEM121, TMEM121B, TMEM140, TMEM154, TMEM198, TMEM25, TMEM255B, TMEM266, TMEM268, TMEM270, TMEM40, TMEM45B, TMEM53, TMEM61, TMEM79, TMEM92, TMT1A, TMTC2, TNFRSF12A, TNFRSF18, TNFRSF1B, TNFRSF9, TNFSF10, TNFSF12, TNFSF4, TNFSF9, TNNI3, TNNT2, TNS1, TNS4, TOGARAM2, TP53TG5, TPRG1, TRERF1, TRIB3, TRIM15, TRIM36, TRIM54, TRIM6, TRIM62, TRMT1, TRPM2, TRPM3, TRPS1, TSHZ2, TSKS, TSPAN1, TSPAN11, TSPAN13, TSPAN15, TSPAN18, TSSK6, TTC16, TUB, TUBB4A, TUBE1, TUSC3, TXNL4B, U2AF1L4, UBA7, UFM1, UGT3A1, UNC13A, UNC5A, UNC5B, UNC5C, UPP1, USH1C, USP2, USP27X, USP43, VAV3, VEGFA, VEGFC, VGF, VSIG2, VWF, WARS1, WIPF1, WNK4, WNT1, WNT10B, WNT6, WT1, WWC3, XG, YBX2, YPEL1, YPEL2, YPEL3, YRDC, YY2, ZBTB21, ZBTB46, ZBTB7C, ZC3H8, ZDHHC21, ZFP41, ZFYVE19, ZG16, ZMYND10, ZMYND15, ZNF10, ZNF114, ZNF239, ZNF25, ZNF331, ZNF365, ZNF37A, ZNF391, ZNF419, ZNF44, ZNF441, ZNF443, ZNF488, ZNF503, ZNF525, ZNF566, ZNF585A, ZNF594, ZNF608, ZNF621, ZNF674, ZNF700, ZNF717, ZNF772, ZNF774, ZNF776, ZNF783, ZNF792, ZNF799, ZSCAN2
Column: JCB_202101021_TableS2.xlsx-N2_VS_WT-ENSEMBL
Caption: important for metabolic adaptation to mitochondrial dysfunction (Fig. 4 E, Fig. S1 C, and **Table S2**)  is a differential genes list in NEURL4 WT and KO cells  Click here for additional data file

Paper: PMC8932523 (part 1 of 3)
